Paper: PMC6946805
Source: Rummagene, which extracts columns of genes from supplementary tables. Genes are given as human symbols even where the study used another organism, and not in the table's order.

Column: mBio.02995-19-st003.xlsx-A-Unnamed_0
Genes (79): ABCB6 ACKR2 ADAMTS12 AIM2 ARHGAP21 CAMP CCL11 CGAS CTSB CUX1 CXCR2 DCN DOCK8 DUSP1 F2 FZD9 GATA1 GATA2 HIF1A IFIH1 IFNA4 IFNAR1 IFNB1 IFNG IFNL1 IFNL3 IL15 IL17A IL1B IL6 IRF1 IRF3 IRF5 IRF7 IRF8 ITK KRAS MAP3K14 MAVS MECOM MRTFB MUC1 MYD88 NCR2 NFATC2 NOD2 NR1H2 NR1H3 OSM PAF1 PARP9 PRKCA PTGER2 PTPRJ RAF1 RIGI S100A8 S100A9 SAMSN1 SASH1 SFTPA1 SOCS1 STAT1 STAT2 STING1 TBK1 TCL1A TGM2 THPO TICAM1 TLR3 TLR9 TNF TNFAIP2 TNK1 TP53 TRAF3IP2 TRIM24 ZC3H14
